Gene lists read by software from the paper's tables and supplementary files (Rummagene). Names were converted to human gene symbols, whatever the organism studied; row order is not kept.

Genes (7): CD68, CXCL12, CXCR4, FLT1, KRT19, PECAM1, VEGFB
Column: v1.xml-Table_1-Abbreviation

Paper: PMC13719468
